Gene lists read by software from the paper's tables and supplementary files (Rummagene). Names were converted to human gene symbols, whatever the organism studied; row order is not kept.

Genes (9): CTNNBL1, DRD1, INKA2, MPPED2, NTNG1, RPL10L, TRERF1, TSHZ3, TSPAN4
Column: 42003_2020_1256_MOESM1_ESM.docx-0-GENE
Caption: Our study included data from 45**1**  Supplementary Information

Genes (14): BCL11A, BDNF, CTNNBL1, DRD1, FHIT, INKA2, MPPED2, NTNG1, NXPH1, RPL10L, TRERF1, TSHZ3, TSPAN4, ZNF536
Column: 42003_2020_Article_1256.nxml--Closest_gene
Caption: Our study included data from 45**1**  Lead SNPs of loci associated with increased risk of falling (p < 5 × 10−7)N = 1206/1364OR (95% CI)RP11-6N13.1PER4TSHZ3NTNG1FAM212BEIF3FP3BCL11AFHITDRD1TRERF1NXPH1BDNFMPPED2TSPAN4RPL10LZNF536CTNNBL1

Paper: PMC7527955
